Paper: PMC12809687
Source: Rummagene, which extracts columns of genes from supplementary tables. Genes are given as human symbols even where the study used another organism, and not in the table's order.

Column: evcna-6-4-822.nxml-Table_2-Feature
Genes (7): ARHGEF16 CASP9 EPB41 TMEM39B WIPF1 MEGF6 SGIP1
